Source: Rummagene, which extracts columns of genes from supplementary tables. Genes are given as human symbols even where the study used another organism, and not in the table's order.

Genes (15): ARHGAP21, ARMC3, C10orf67, DCLRE1C, ENKUR, FAM107B, FRMD4A, GAD2, GPR158, ITGA8, KIAA1217, MYO3A, NMT2, PIP4K2A, SPAG6
Column: 12863_2016_356_MOESM2_ESM.xlsx-Candidate_vars_csv-Unnamed_10

Genes (14): ARHGAP21, ARMC3, C10orf67, DCLRE1C, ENKUR, FAM107B, FRMD4A, GAD2, ITGA8, KIAA1217, MYO3A, NMT2, PIP4K2A, SPAG6
Column: 12863_2016_356_MOESM2_ESM.xlsx-Candidate_vars_csv-Unnamed_28

Paper: PMC4770540
